Paper: PMC13201622
Gene lists read by software from the paper's tables and supplementary files (Rummagene). Names were converted to human gene symbols, whatever the organism studied; row order is not kept.

Column: 42003_2026_9915_MOESM10_ESM.xlsx-KCNIP4_Neural_CAFs-Gene
Genes (1593): BACH2, JAKMIP2, SMOC2, IGFBP4, LMO3, COBL, ADCY2, PFN1, ICA1L, PDS5B, AGO2, PHYHIPL, GLIPR1, FMNL3, TRIO, DNAH7, KIAA0319, AKAP9, SCGB2B2, TMSB10, C1S, CLSTN2, PHIP, MACF1, SPIRE1, GPR39, HMCN1, ANK2, RNF150, TPM4, IGFBP7, NOX4, NEDD9, EVA1C, TESK2, SKIL, DPP10, CMSS1, MEF2A, COL4A2, SCG2, RIMS1, FLNB, ADRA1A, PPP6R3, RSF1, NR3C2, ALDH4A1, FNDC3A, ABCC5, APC, PLAU, MIA2, IFI44L, EDNRA, MIPOL1, GNA14, DPP6, RFX2, CDKAL1, LYST, CCN2, SPIDR, FLVCR2, UBAC2, NSRP1, FAP, UNC5C, CPQ, LRMDA, MKLN1, RAPH1, EXOC6B, ADGRL2, STIM1, ATP8A1, AK4, FRMD4B, DNAI4, BRINP1, CLIP1, THBS2, ST8SIA1, TMEM163, CRYAB, RIC1, DCBLD2, TMED10, KREMEN1, RACK1, COL5A2, PREX1, CNTNAP2, PID1, FGFR1, EMP1, ZFHX3, SOX5, SDS, TRAM2, CDC42BPB, ANKRD28, HPSE2, ITGBL1, JAZF1, VAPB, PLD1, ANKRD50, ZNF148, ARMC3, NADK2, NRXN1, METRN, NR2F2, CRISPLD2, CDC27, FARS2, FNDC3B, TOP1, MGAT4C, TCF25, GAB1, NRP1, TYMP, STK33, VCAN, HACD3, EXOC6, CNTNAP3, EHD4, ABCA13, CNTNAP3B, RETREG1, PEAK1, CACNA1C, USP15, ARPC1B, PTPRK, SDK1, FBN1, CDC42EP4, WDR26, RERE, FHL2, RAPGEF2, ICA1, PHACTR2, PPP1R42, MTCL3, HSP90AB1, PKNOX2, NAV2, GUCY1A1, PLCB1, NCAM2, SREBF2, SPEG, UHRF2, TUBA1A, FHIP1A, CRB1, ATXN1, CSRNP3, ANK3, KMT2E, TGFB1, GALNT3, NEBL, VWF, TES, CEMIP, CD2AP, PLCG2, WAC, DYRK1A, RAVER2, BICD1, ITGA1, CHODL, GNGT1, ANGPTL4, SLC27A1, ZEB1, ATP11A, TAFA5, SLC22A3, DLG1, TMA16, COL24A1, KDM5A, GASK1B, MEGF9, TNFRSF19, FAM107A, CH25H, RNF144A, GCNT4, CADM2, A2M, CCS, STK38L, CDH1, ST6GAL1, PDIA5, ASAP1, XRCC4, NKAIN2, PRUNE2, PLPP1, MAP3K14, ADAM17, ARSJ, GADD45A, APOLD1, S100B, GRIP1, PTGDS, SPAG1, SPECC1L, ADGRG1, NAP1L1, KLHL2, LIMS1, KIAA0232, ARMH1, C1QL1, DLC1, TMTC1, RUFY3, WWC2, LPAR1, SCFD2, PLAGL1, SCARA3, NUP160, EPB41L2, ERO1A, FRYL, CYRIA, TIPARP, TANC1, VRK2, ATP1A2, GREB1L, JAM3, TMEM181, PPM1K, ARID1B, RAD21, ZCCHC7, JAK2, GULP1, GABBR2, NRXN3, PRKD1, SORBS1, LATS2, LRRC4C, PRSS23, PRKCH, TMBIM4, TSPAN2, CCN4, FAM135B, CDH4, ASAH1, SEMA5A, TMBIM1, ABCA9, DOCK4, NUDT4, ATRNL1, HSPB1, TSPAN9, NAMPT, CCSER1, XRCC5, CECR2, TNIK, ARRDC4, GSDMB, TJP2, FRRS1L, IL6ST, DENND2A, SERPINA3, PYGB, DENND5A, RASAL2, PECAM1, PLCH1, STON2, TIPE3, CTNNA3, YBX1, BMPR1B, MYL6, TMT1A, SLC1A3, ITPRID1, AQP1, MEIS1, KCNN2, HP1BP3, SBSPON, NSMCE2, CFAP46, GALNT13, SRSF11, HOPX, PITPNB, GLS, SEPTIN2, L3HYPDH, CD46, PTPRM, COL4A1, TTLL7, PDE10A, SNAP91, PLTP, OSBPL11, PDGFD, LEF1, RDH5, SSH2, CSRP1, SCAF11, PDLIM3, SUMO2, PTPRE, FOXO1, SOX4, ABHD17C, BRWD1, PDE4B, SLC16A9, HIP1, CTBP2, DGLUCY, UGDH, TENM2, GLUD1, NEO1, RALA, CPEB2, GLCCI1, TFPI, GASK1A, HSPG2, FUBP1, RYR3, NKAIN3, MAN1C1, AGBL4, FSD1L, IL33, EPCAM, RFTN1, RICTOR, XRN2, SRD5A1, TMEM132D, MKX, PTTG1IP, SESN1, KHDRBS1, SLC1A1, UBA52, TTC3, ADAMTS2, WNK2, SLC25A36, RB1CC1, EMP3, RMDN2, ITGA2, NCOA1, FAM241A, CTSD, CDYL, SLC41A3, LIFR, DTNA, PPFIA1, PITPNM2, CALCRL, TIAL1, SEPTIN11, PLCD3, WWP1, PRKCB, GALNT16, USP34, SLTM, CDC14B, SEC24D, SLC38A2, SMAD6, SYNJ2, ZFC3H1, AKAP13, KALRN, GPCPD1, ANTXR1, CTNNB1, EVL, RABGAP1L, NKTR, RESF1, CDH11, TMEM229B, LTBP2, HECTD2, TGM2, KRT8, TPT1, ACTN2, NFIA, SPTAN1, PNPLA7, ADAM10, COBLL1, CHI3L1, SENP5, EDIL3, KCNMA1, PARP4, ITGA3, IVNS1ABP, UCK2, HDGFL3, KCNQ5, PDGFC, TMOD3, RASGRF2, LAMA1, VEGFC, HYDIN, PLA2G12A, WIPF1, ZNF804A, CRISPLD1, LPGAT1, CARMIL1, RBMS3, INPP4A, NPAS3, TRAPPC9, TPM1, TMED3, CD81, SERF2, HS3ST3A1, ADAMTSL1, UBE2Z, FAM184A, EXT1, VGLL3, CMYA5, ABLIM1, NCS1, CASD1, INTU, LCAT, IQSEC1, KRT19, SINHCAF, ENOX1, ATP6V1H, ESRRG, GDA, EREG, CHIC2, KRT7, PICALM, MICAL2, CFH, TNS3, FCHSD2, SYNPO2, TOGARAM2, COL1A1, HERC3, INHBA, CYFIP1, CNTNAP1, DNAAF9, GMDS, BAALC, SYNM, GANC, UACA, HECW2, DENND4A, SLC16A1, C3, MCU, GJA1, CHRM3, DNER, EPCIP, LYPLA1, SMAD9, NEK11, ECE1, IFFO2, WBP1L, FAF1, CCDC14, KLF7, PDZRN3, TFG, TLN2, EIF5, ADD3, SGCD, PPP3CA, ROCK2, APOE, RERGL, DDX60L, PDGFRA, SPINK1, CALN1, LMO7, PTPRZ1, PDZRN4, CCDC80, FUT9, CEP128, MCTP2, PHLPP1, PARP8, REV3L, PDE1C, ELF1, ANO5, HDLBP, TXNRD1, CNOT6, HSP90AA1, FOXP2, TRIM24, HBS1L, CD44, SLC9C2, DGKG, FAM135A, DCDC1, GABRB1, DPYD, DRC11, CLIP2, PSMC6, CP, PDPN, SLC4A8, SLC13A3, AHDC1, DEPTOR, SPOCD1, TTC17, CADM1, ARHGEF10L, SNX6, ZFPM2, KCNIP4, RDX, IGF1R, ADGRV1, FAS, OSGIN2, CHI3L2, ACOT11, DDX5, LIMA1, SRBD1, NRG3, MYO9B, AKAP6, MYO1B, STAT2, OSBPL8, ATL1, ANO2, THSD4, GRID2, NBEAL1, ADGRG6, KDM2A, RUNX1, STK32A, DPYSL3, ERRFI1, FAM20A, SHISA9, VIM, RGS4, LGI1, PACS1, CDK6, TBC1D5, BCAT2, SEMA3C, STK24, KATNAL2, PTMA, NAALADL2, RBMS1, SLCO3A1, NID2, ABCB1, FGFR2, FRMD5, P4HB, PODXL, KIF26B, EHBP1, VSNL1, TMEM65, ARL15, FBXO32, OPCML, MGP, NGF, PAX6, ZNF521, CDH6, LAMC1, CENPC, NIM1K, CCDC170, SCFD1, CNTN4, SOS2, SYNDIG1, LRRC2, MIF, UNC79, RIMS2, TMEM144, DAAM1, PUM2, SPAG16, RNF152, PKD2, GRIN2B, FN1, LDB2, ANKS1B, TRAF3IP2, PDXDC1, ATP2C1, PHC2, ANKDD1A, DOCK9, PKP4, FOXO3, SHROOM3, LCORL, STON1, CHL1, ZBTB38, RGMA, DST, SCRN1, TIMP3, GRAMD1B, WARS1, TNRC6A, ETS1, ERC2, RASGEF1A, PRKCA, PALLD, COL18A1, CYYR1, MAL2, AHCYL2, CPE, EIF4G3, TMC1, ASH1L, CRYBG1, PRRC1, ABL2, APP, SH3D19, BICC1, CYB5B, WASF2, ARMC2, BBOX1, UBASH3B, MED1, GPATCH2, MT2A, PLXNA2, DGKH, C1R, ADGRF5, IGF2BP2, MAP3K20, CA2, CTHRC1, FBXL20, MAP4K3, PSD3, ETNK1, MCTP1, ARFGEF1, PRNP, TBC1D4, ACBD3, GEM, MET, TPP1, LRRIQ1, S100A11, SHB, SSBP2, KDM4C, TET3, ABCA6, ADARB2, COLEC12, RNF175, ACYP2, TLK2, BAZ1A, NID1, RDH10, SLCO1B3, PDE1A, NEXN, EEF1A1, CCND1, CDC42EP3, RANBP3L, GPC6, SNCAIP, SLC24A2, SERPINE2, MYOM1, SPTLC2, QKI, PPP4R1, SYT11, HIPK2, GPC5, RGL1, NTRK3, RFX3, ST18, ABHD2, SP3, RALYL, SPOCK2, MAST4, ZFYVE28, SDC2, HSD17B7, C9, FADS3, STAMBPL1, PLOD2, COL6A2, VWA8, ELMO1, DLGAP1, CSMD2, CPM, APLNR, TCEA3, DOCK3, SLIT3, SERPING1, HEATR5A, NDFIP1, CNN3, COX7A2, ABCC4, EGFR, SIPA1L3, PIK3R3, LMBR1, TSHZ2, FOXJ3, TNFRSF21, ROBO2, MBP, PRKDC, TMEFF2, BCR, ROCK1, NEDD4, STT3B, NEGR1, DCBLD1, ZNF462, DCLK2, ENC1, SNTG2, PACRG, ZNF423, PLSCR4, CTNND2, NALCN, SF3B1, LMAN1, SSH1, GRHL2, ZMYM2, SHC4, CACNA2D1, COX6C, PTPN12, MAPK4, ADAMTS1, TRDN, CCNH, SLC44A3, MEF2C, HGF, PIK3C2G, ASTN2, NEK10, RNF111, CDC37L1, NAV3, SMURF2, PLEKHA5, TRIM9, SLC2A13, HRH1, SLC4A4, CBFB, SORBS2, BCAR3, EHF, PAMR1, ADAM12, SULF1, SPRY1, TAF1D, EPAS1, ARNT2, ANKRD11, WDR17, STXBP5L, ARID5B, MAML2, TENT5B, CCDC81, PSAP, BMP2K, RUBCNL, TEX9, CFI, SLIT2, ZNF704, CDK5RAP2, KIF5B, EPB41L4A, MYO1D, PRKG1, BCL6, TASOR2, ZBTB7C, L3MBTL4, SNED1, ABR, ROR2, INSR, ITGB4, UBE2E2, ZNF561, FBXL2, SMYD3, FMN2, TRPS1, VEGFA, GRB10, TXNIP, ADGRL4, BCL2, CFAP61, ZMYND8, ZNRF1, IFI27, TARS1, SLC24A3, ITM2B, CPXM2, ANGPT1, PRKN, MEGF10, IER3, CALD1, ID4, SND1, USP25, IRAK3, BCKDHB, COL13A1, STON1-GTF2A1L, NTN4, AP3S1, ACSBG1, CACHD1, PALMD, STK17B, CACNB2, PABPC1, AHCYL1, GAPDH, CLIC4, TAF15, PARP14, CDH20, ABTB3, POSTN, SEC22A, CAMK1D, AGL, RASGEF1B, GPHN, MROH7, CHPT1, SNRK, NCAN, GSN, CATSPERB, YWHAZ, BHLHE41, SAMD11, SLC25A18, SRGAP3, SESN3, ANGPT2, MBNL1, CACNB4, ITGA7, COL12A1, IGF2BP3, SOX6, DAB2IP, NT5DC1, SYNE1, KIDINS220, TPD52L1, ALCAM, RFFL, CNOT6L, EGF, RAB23, COLGALT2, RASGRP3, IQGAP1, HNRNPD, KANK1, AGT, SLCO2A1, LDLRAD4, DCLK1, CADPS, UPP2, PMP22, GNAS, NFASC, GABRA2, NEB, FGF1, STAG1, PCDH15, SCN9A, LY6H, PIBF1, TCF12, BAIAP2L1, MSRA, CDC42BPA, TMEM232, NTRK2, NALF1, FHIT, EMCN, KANSL1, EEF1G, CFAP43, GAN, GOLPH3, IDH2, APC2, PRIM2, EML4, ZFAND3, ARHGAP31, GFAP, ARL6IP1, SFMBT2, FNBP1, ASAP2, ITPKB, SEC11C, PTPRA, DSP, LRIG1, GPRC5B, EFEMP1, GRB14, LINGO2, NCOA3, MYO1E, UBE2E3, TAGLN, COPA, RBFOX2, FBXW7, SH3PXD2A, DKK3, SPAG17, MAP1B, COL3A1, CPEB1, PTBP3, VPS13B, ACTN1, SQSTM1, TAOK3, CLU, SCLT1, PCBP3, RSPO2, TTC39B, PIP4P2, UGT8, FRMPD2, PRRC2C, CHST3, AEBP1, PRKACB, GRIK2, ADCY8, CLMP, GRIA1, TMEM165, DGKI, LTBP3, TMEM132E, GFPT1, LMNTD1, COL5A1, MAP3K4, DOCK10, ENTREP1, KCND2, FRS2, PCDH9, ANKH, RAB21, DNAJC15, TGFBI, SEPTIN4, KAZN, PTPRB, NUP188, KHDRBS3, MAP3K1, TPD52, EPHX1, FAU, GBP1, SEMA6D, CCNI, KAT6A, DPYSL2, TMPRSS15, LTF, PRKAG2, ADGRB3, SLC20A1, LGR4, KCNMB2, CLMN, ARHGEF26, SLC20A2, NMB, BBS2, MAML3, FEZ1, MAPRE2, TRMT9B, TMEM87B, TENM4, RASA1, NRCAM, LMOD1, TRERF1, PTPN14, PTGES3, ACTA2, UBE2G1, DAPK1, PHF14, NMD3, STX12, RBM33, STRN3, APOL1, KYNU, EPS8, MGST1, SPOP, S100A6, PIP4K2A, ARRDC3, ANO4, RGS20, PIK3CA, CFAP54, COL27A1, FRMD4A, ENPP1, SFPQ, ITGB5, SPRED2, USP10, EPHA3, TNFRSF11B, ANKRD44, MED13, SH3RF1, PPP4R2, ARHGAP10, OSBPL9, MYO16, SLC1A2, BRD10, ABCD2, TBC1D16, DOP1A, UCHL5, CSNK1G3, ARHGAP1, P3H2, MYLK, CUX1, PTAR1, SCMH1, PMP2, RNF19A, SMURF1, ADAMTS6, FIGN, APOL2, HOMER2, TMEM135, PHTF2, PER2, LRRK1, ATP1B2, LRRFIP2, KDM5B, MRTFA, PBXIP1, SLC8A1, PTEN, DOCK1, MICAL3, SLC2A3, COL5A3, PCSK5, PTPN13, KIAA1755, WLS, ERG, FLRT2, MAPK10, ITPR2, GBP2, ITGA11, CD55, FGD6, STK39, TBX15, CD99, RRBP1, CASP6, AHR, FRK, DOCK5, RORB, FAM171B, DCHS2, MCF2L, SYN3, TBL1XR1, LRCH1, IGFBP2, TC2N, EFNA5, EMID1, TMEM131L, GALNT15, TNS1, MTURN, COL21A1, MLC1, TPR, NLK, SEL1L3, TTC8, RCAN2, PTGIS, SHISA6, HIF1A, TLE4, PDGFRB, DIXDC1, MTSS2, KIF13A, NOS1AP, BIRC6, CLVS2, MRTFB, NRG1, MAP7, DNM3, SMCHD1, ERBB4, GRID1, ZNF207, SLC30A7, ITSN1, MLIP, SLCO1C1, TBX18, THBS1, GAREM1, RAB3GAP2, CDH13, LOXL2, EIF3H, DSCAM, CEMIP2, ACSS3, ITPRID2, ANTXR2, COL6A1, TMEM132C, MLLT6, RIN2, PLCL1, SCD5, GPM6A, MDGA2, LURAP1L, OXR1, CDK12, COL14A1, TMBIM6, NTNG1, EFR3B, STK3, EPSTI1, DCN, DNAH11, SH3BGR, CSMD1, GPR158, MAST2, SH3GL2, DAP, LRBA, CADM3, HS6ST3, MECOM, COTL1, ECM2, ASPM, ARID2, P4HA3, TRABD2B, AKAP12, PREX2, TOX3, SLC25A25, ZDHHC14, DDAH1, PLXNA4, LRPPRC, HNRNPU, CACNA1A, ANO6, FOXP1, FAM20C, THRB, PPFIBP1, KCNQ3, ASCC3, HMGA2, ULK4, IFITM3, IFI6, NR4A3, ACACB, COL23A1, TMT1B, MFHAS1, RBM47, YTHDF3, RAC1, SYNE2, ROBO1, CHST11, NHSL1, DDR2, GALNT1, SLC7A11, ATP2B4, KLF9, LAMB1, PLSCR1, AFAP1, CCL2, ZNRF3, DCP2, SMC4, APBB2, ASPH, CAMK2D, NEDD4L, NQO1, SYTL2, STOM, ALDH1L1, ANKFN1, FLI1, PAPSS2, ISLR, BASP1, FAM3C, CRB2, RANBP17, MATN2, CADPS2, PTPN9, FNIP1, ACTN4, CBLB, TPST1, PERP, FZD3, FREM1, G2E3, PSMD5, VCL, EEF1D, CTSC, GSE1, PTPRN2, RAB2A, CFAP70, ACTR2, KCNH1, TCF4, NWD1, CAB39L, SFXN5, BTBD19, MICALL2, LRRC17, BMP7, CNTN1, SPARCL1, NEK7, KCNN3, CAP2, NMNAT2, SP100, DRC1, MMP16, SEC23A, BBS5, PRP4K, CNR1, UVRAG, INPP4B, LUM, OSBPL10, ADAR, IGFBP5, AFG2A, CDH23, REEP3, GLIS3, MAP3K5, BACH1, JPH2, TRIM2, TASP1, FZD6, SERPINE1, CHSY3, KIF1B, LRAT, BBS9, WDR49, MTSS1, PUM3, MGAT5, UAP1, ATP8B1, AREG, PLN, URB1, SHANK2, AQP4, TANC2, BOC, PMM2, ZNF608, PLCE1, TRIM38, ATP10B, SGK1, GALNT10, WWTR1, SNX10, RHOJ, TSC22D1, GRM7, RNF220, MED13L, CAMK2G, RAPGEF4, ATG7, FRMD6, SSPN, SPOCK1, NIPBL, SHANK3, GRINA, SUGCT, SLC39A12, RALGAPA2, KCND3, GDI2, NCALD, CCDC191, TNC, TAB2, UBE2K, MLPH, SH3RF3, LUC7L3, ATM, MSI2, DOCK7, PPM1H, COL1A2, ARAP2, STK32B, SUB1, YWHAQ, CTXND1, KIF21A, ARHGEF17, KCNJ3, COL11A1, CMTM8, RAI14, CDH2, ACP6, CAV2, MED12L, SERPINI2, FAT3, RAMP1, NBAS, GNAO1, RCAN1, SH3BP5, HTRA1, CFAP221, SLC44A5, OGFRL1, PTBP2, PEX5L, NABP1, GNS, SETBP1, DIAPH3, FYN, DISC1, NRIP1, ELL2, CCDC85A, COX4I1, LHFPL3, SPINT2, TECR, CPEB4, PAPPA, CTNNA2, NREP, GPN1, ACBD6, ABCA1, PPIA, PRICKLE1, N4BP1, SVIL, USP53, DISP1, FKBP5, COL4A4, JAG1, SPATS2, NTM, PLCXD3, MAGI1, MAP4K5, SKAP1, LSAMP, DNM1, ZNF532, JMJD1C, FOXN3, PPFIA2, PALM2AKAP2, RARB, H3-3A, LRP1B, MAGI2, NME5, BMPR1A, KRAS, TRPM3, FLT1, ATP10A, PUM1, PPP2R2B, NSMF, VAT1L, MYO10, PAX3, ANXA2, RAPGEF5, RFX4, PLCL2, ADK, COL6A3, SENP6, IRAG1, CREB3L2, SLC43A2, EBF1, WWC1, PDE5A, SRGAP2, B4GALT1, APOD, PIEZO2, PTPRG, LDLR, ROR1, CMIP, SNTG1, CD63, KDM3A, AGO4, STPG4, PFKFB3, DNAH14, XKR4, ITM2C, SLC24A4, TXN, GNPNAT1, LAMC3, RBFOX1, EIF1, RASSF8, PELI1, COL8A1, FARP2, WNK1, ACACA, ALDH1A1, SEC31A
